Paper: PMC13327066
Source: Rummagene, which extracts columns of genes from supplementary tables. Genes are given as human symbols even where the study used another organism, and not in the table's order.

Column: FEB4-16-1428-s001.xlsx-Table_S2-Unnamed_2
Genes (127): ADAM22, ADGRL4, AFAP1L2, AKR1C2, ALDH3B1, ANKHD1, ARHGAP33, ARHGEF3, ASIC1, ATP1A3, ATP4A, BLTP1, CALB2, CALHM2, CCDC18, CDC25B, CEP112, CERS1, CHD5, CPPED1, CPVL, CSF1, CSF2RA, CYP27C1, DAPK1, DDIT4, DEPDC7, DISP2, DPYSL5, EFHD1, EPC1, EPDR1, ERC2, EVI2B, FAM216A, FBXO17, FGFBP1, GBP4, GEM, GOLGA3, GPBP1, HDAC9, HOMER2, HTRA1, IQGAP2, ITGA4, JAM3, KCNQ5, KDM6A, KLHL4, KRT74, KTN1, LAT2, LDHD, LPCAT2, LRFN1, LSM7, MAN1A1, MAP3K15, MAPRE3, MAPT, MEFV, METTL8, MMRN2, NAA11, NFKBIA, NINJ1, NOBOX, NRIP3, NRSN2, NTSR1, OLA1, OSBPL6, OVCH2, PALD1, PALM3, PARD6G, PDE3B, PIP4P2, PPP4R4, PRAMEF22, PRKCG, PRKCH, PSORS1C1, RAD52, RAP1GAP, RAPGEF5, RASGRF2, RASSF4, RCAN1, RPAIN, RPS6KA6, SEC14L4, SEMA4D, SERPINA3, SGIP1, SH3BGRL2, SH3RF2, SIDT2, SIMC1, SLC45A4, SLC66A2, SMPDL3B, SNAP25, SNAPC3, SNX10, SNX24, SOCS7, SORCS2, SPATA33, SRD5A3, ST3GAL5, SWI5, TBCK, TET2, TMEM179B, TNIP3, TP53I11, VAV3, VWA5A, WDR17, WIPF1, XKR4, ZNF266, ZNF385D, ZNF691, ZNF780A

Column: FEB4-16-1428-s001.xlsx-Table_S3-Unnamed_2
Genes (180): ABAT, ABHD17A, ACER3, ACOT4, ACSL4, ADAMTS12, AK5, AKR1C3, ALDH2, ALDH3A1, ALS2, AMD1, ANKS3, ANXA3, AP1G2, ARAP3, ARHGAP27, ARHGAP42, ASS1, BLTP1, C6orf136, CAMK1, CAND2, CASP10, CAVIN2, CCT6B, CDA, CDH13, CELSR2, CFB, CLEC11A, CNKSR1, COL5A2, CRIP1, CTDNEP1, CTPS2, CTSS, CTSZ, CXCL2, CYP2S1, DENND2B, DEPTOR, DGCR2, DNAJA4, DOCK2, EDARADD, EML2, EPB41L3, EPM2A, ERC2, ETFA, EVPL, FAM43A, FAS, FBXW9, FGB, FMN1, FN3K, FOSB, FZD6, GCHFR, GINM1, GLS2, GNG2, GOLGA4, GPANK1, GSE1, GSTM1, GSTT2, H2AC4, HCK, HCLS1, HLA-A, HOXA5, HSPB6, IGF2BP1, IGFBP5, IGFBP7, IL1A, IL1B, INAVA, IQCB1, IQGAP2, ITGB4, ITPRIPL2, JAZF1, KANK1, KCNAB1, KRT16, KRT74, LOC122539214, LPAR1, LRCH2, LSR, LTF, LYN, MANSC1, MAP2K6, MAP3K21, MAPK13, MCAM, MELTF, MFSD6, MST1R, MTARC2, MTSS1, MYZAP, NDST2, NID1, NINJ1, NMRK1, OLA1, OVCH2, PALMD, PAPSS2, PAX8, PDLIM4, PGR, PHLDB2, PIGQ, PKN3, PLEKHA6, PLEKHJ1, PLK2, PLPP3, PLXNA2, PMFBP1, PNPLA4, POMT1, PPP2R3B, PRDX2, PSORS1C1, PTGFRN, PTPA, PTPN6, PTPRE, PTPRK, PTX3, PXN, QPRT, RAET1L, RASA4B, RASGRP1, RGS14, RIPOR3, RPUSD1, S100A3, SAMD12, SEMA7A, SERPINH1, SIPA1L2, SLC35D2, SLC39A7, SLC67A2, SLC8A1, SMPDL3B, SPINT2, STC2, SVIP, TET2, TF, TIMP3, TJP2, TMEM102, TPK1, TRIM22, TSTD1, TXNIP, UNC13D, VMAC, WHAMM, XKR4, ZFP3, ZNF19, ZNF236, ZNF266, ZNF302, ZNF346, ZNF473, ZNF707
